Gene lists read by software from the paper's tables and supplementary files (Rummagene). Names were converted to human gene symbols, whatever the organism studied; row order is not kept.

Genes (108): TUBG1 ZEB2 FAH MUC4 MUC20 LRRC37A3 TMPRSS13 ZNF442 PKN1 FAHD2A MUC17 FCGBP AHNAK2 MAPK7 KCNJ18 FRG2 KCNJ12 TEKT4 PDE4DIP IQGAP1 ZNF626 MAGEC1 HS6ST1 OR4C3 HRNR TCF3 CCT2 USP32 SOX10 OR4C45 PLIN4 HDGFL2 MPIG6B FOXK1 IGSF3 MUC2 DSPP ZNF555 GSN KMT5A KRTAP10-1 MYBPC3 VSIG10 SMO TTN FRG1 CNKSR3 SLC25A5 SOX7 DRD5 SLC4A3 KEAP1 PARG EPHA2 MUC16 SCN4A CREBBP ZNFX1 CNTNAP3B SBF1 ATAD1 FAM47C CDC27 TIMM23 GCC2 NBPF10 NPM1 GPR148 STK11 HYDIN COL14A1 ZNF91 TIE1 ADGRE2 CHMP1A CYP11A1 KRTAP10-12 LILRB3 AQP7 AGTPBP1 FAM186A RGPD3 TTC16 ACAN GOLGA6L6 CDK2AP2 ZNF676 MUC6 CENPB OR11H12 SPATA31C1 FGFR2 KMT2C RARA ZNF71 PLAT NCKAP5 MTCH2 CTBP2 ZNF844 PABPC3 KRTAP10-8 PRAMEF1 SARDH RASA1 PRDM9 UBE4A POTED
Column: 40246_2014_20_MOESM2_ESM.xlsx-Sheet1-Ingenuity_Variant_Analysis_Software

Genes (23): SLIT2 IFIH1 RAD23A SLC40A1 ZNF358 GINS4 RPL31 PLEKHG4B COL5A3 LCORL MGAT4A KIT MLLT3 INSR GADD45GIP1 ARHGEF18 STX10 FARSA HACD4 ATP8A1 NFIX FOCAD ZBED11
Column: 40246_2014_Article_20.pdf-15-Unnamed_0

Genes (8): MUC4 MS4A14 RPS23 RPS4X DSC2 HRNR IL7R PCNX2
Column: 40246_2014_Article_20.pdf-16-Gene_name; 40246_2014_Article_20.nxml--Unnamed_0
Caption: has increased significantly and expression of five genes with LOH has decreased significantly (Table **9**)  The integrative analysis - loss of heterozygosity and RNA expression data observed togetherLOH positionMS4A14DSC2RPS4XRPS23IL7RPCNXL2HILPDA (C7orf68)HRNRMUC4

Genes (238): NPAS2 SUB1 EIF5B FAHD2A ZNF2 HACD4 COL3A1 PRPF40A OR7E24 TBR1 DOCK10 ZCCHC4 STX10 SAMD1 ATP8A1 IFNA21 ZNF317 ZNF558 SLC4A10 QDPR RDH8 NPR3 SYCE2 RETN IFNB1 RFX3 MCEMP1 ANKRD36 IFNA17 FIP1L1 MRPS5 TBC1D8 COL5A3 PROM2 DNASE2 CRACDL ZNF560 RBMS1 CIAO1 TRMT1 PRDX2 SEMA4C IFNE MAL KLF1 ZNF562 ZNF514 UBR2 TBCC ZFR SLC24A2 GCA DUSP2 FOCAD FRYL CCDC127 IFNA1 KCNU1 AFF3 FAM178B GRXCR1 IFNW1 LNX1 DAND5 NMS MAP4K4 SRD5A3 CC2D2A NSD3 KCNH7 TEKT4 RAB28 IFNA16 KCNIP3 ZDHHC11 LCORL ADGRL1 OR7G2 TMEM127 MRPL30 CACNA1A GCDH RNF149 LMAN2L ANK1 ITGB6 FER1L5 VPS13A PDCL3 MYCBP2 IFNA5 YIPF7 CHST10 MTMR12 TMEM131 KIT COL5A2 GINS4 LYG2 CLPTM1L CNGA3 OR2Z1 GULP1 C5orf22 KANSL3 RFX1 CREG2 SLIT2 LYG1 IFNA13 SNRNP200 NCAPG PEX11G ASTL SLC6A3 FBXL5 IFNA7 IFIH1 RNASEH2A IFNA8 ANKRD39 GOLPH3 FAHD2B CNTLN ZNF846 ZNF699 PTPRD INSR YJU2B HGSNAT IFNA14 GADD45GIP1 MPDZ IFNA6 FARSA CNOT11 IFNA10 POMK NCAPH RPL31 PLA2R1 REV1 ZDHHC21 LONRF2 MITD1 LIPT1 TAPT1 PDGFRA NKX3-2 GOLGA7 MGAT4A RTBDN SLC6A18 ZNF557 DNAH8 C2orf15 OR7D4 PDZD2 UNC50 PUM3 OR7D2 PLEKHG4B MCOLN1 ASF1B ZNF426 RFX8 BICRAL MLLT3 MBD3L3 CNNM3 PRKACA IFNA4 STAM2 VWA3B TERT ADAMTS10 TXNDC9 MUC16 TRPM6 CALR SLC40A1 SLC6A19 KAT6A KDR FCER2 ZBED11 PLPP5 OR1M1 TPPP POLB PSMD14 NKX6-3 INPP4A SAXO5 ANKRD23 DPP4 GUF1 TANK CACNB4 LYL1 PALM3 IFNA2 RLN3 BNC2 FAP WDR75 OR7G1 CEP72 ITPRIPL1 PRPH2 ARID5A OR7G3 IKBKB SLC12A7 MAST1 COA5 LDB2 DDHD2 IL27RA NFIB CNNM4 FIGN UNC5D ANAPC4 BOD1L1 STARD7 NFIX MBD3L1 LRRC14B TSGA10 GCG SDHA POTEA RAD23A NACC1 FMNL2 GPAT4 ARHGEF18
Column: 40246_2014_20_MOESM3_ESM.xlsx-Gain_Loss-Ceqer_Software

Genes (33): MUC4 CNGB3 MUC6 MIER3 MUC17 ZNF98 ALPK2 ALK HSP90AA1 DSC2 ZNF234 OR5H15 LAMA2 NBPF9 KRTAP9-4 IL7R MS4A14 ABHD12B NCKAP1 PCNX2 DLST RPS4X HRNR ZNF717 ZNF805 PRIM2 ASXL1 ZNF705G OR4C3 RPS23 MANSC4 MUC2 THAP6
Column: 40246_2014_20_MOESM3_ESM.xlsx-LOH-Ceqer_Software

Paper: PMC4272536
